Paper: PMC6592570
Gene lists read by software from the paper's tables and supplementary files (Rummagene). Names were converted to human gene symbols, whatever the organism studied; row order is not kept.

Column: pgen.1008164.s009.docx-0-Gene_Symbol
Caption: annotation of genes at the identified genomic loci (see S1 Text) are listed in **S2 Table**  Genes of Interest.Genes of interest as determined via Supplementary Methods. Note that this is distinct from MAGMA gene-based test results (N significant genes there = 113).(DOCX)  Click here for additional data file
Genes (33): MLLT10 ANAPC4 GMPPB MON1A EXD3 SDK1 NMT1 FOXP2 MON1B BBX SLC24A3 ECM1 CTNNA2 DCC KCND3 SORCS3 PRC1 UTRN ASTN2 SP4 CA10 MLN FAM120A GABRB2 DYNC1I1 SLC39A8 MAML3 CEP120 STAG1 SOX6 NUMB KNDC1 FAF1
